Paper: PMC8595568
Source: Rummagene, which extracts columns of genes from supplementary tables. Genes are given as human symbols even where the study used another organism, and not in the table's order.

Column: v1.xml-Table_1-Gene
Genes (11): CARM1, PLD1, PLD2, PRMT1, PRMT2, PRMT3, PRMT5, PRMT6, PRMT7, PRMT8, PRMT9
